Paper: PMC11240541
Source: Rummagene, which extracts columns of genes from supplementary tables. Genes are given as human symbols even where the study used another organism, and not in the table's order.

Column: cells-13-01090.nxml-Table_1-Gene
Genes (14): ACP5, COL1A1, CSF1, DCSTAMP, ICAM1, MMP2, PLAT, PLAU, PLAUR, RUNX2, SPARC, TGFB1, TNFRSF11B, TNFSF11

Column: cells-13-01090.nxml-Table_1-Ensembl_Gene_ID
Genes (11): ACP5, B2M, COL1A1, CSF1, ICAM1, PLAT, PLAU, PLAUR, RUNX2, TNFRSF11B, TNFSF11
